Source: Rummagene, which extracts columns of genes from supplementary tables. Genes are given as human symbols even where the study used another organism, and not in the table's order.

Genes (95): ACVR1B, ADAM12, AKIRIN2, BAK1, BCL3, BMPR2, BTRC, C1QBP, CALR, CAMK2A, CAMK2B, CCHCR1, CCN3, CD68, CDK5RAP1, CHTF18, CLSTN2, CTR9, CXCR4, DERL1, DMRTA1, EFCAB7, EIF2AK3, FA2H, FTO, GLRX5, H3C8, HMGA2, IFT57, IMPACT, IRS2, KATNBL1, LHX4, LRRC4C, LURAP1, MAGT1, MAPK9, MUL1, NAA60, NKAP, NR1H4, NRG2, PAX9, PBK, PDE3A, PDHB, PID1, PIK3C3, PIK3CA, PIK3R3, PLA2G1B, PLA2G5, PLCG2, POU4F2, PPARG, PPP1R9A, PPP6R3, PRKCE, PRKCH, PSAPL1, PSMB2, PSMB3, PSMF1, PSRC1, RNASE4, ROM1, SALL4, SERPINF2, SF3A2, SFRP5, SKP1, SLC25A33, SMPD3, SMURF2, SNX9, SPHK2, SPSB2, SPTBN5, SRGN, TBXA2R, TERF1, TIPIN, TMEM231, TNF, TNFRSF11B, TUBA4A, UCHL1, UNC119, USP44, USP46, VANGL2, ZBP1, ZBTB7B, ZC3H12A, ZFAT
Column: bt-30-1-98-supple2.xlsx-GO_BP-Unnamed_1020

Genes (94): ACTN1, ACVR1B, ADIPOR2, ANKZF1, ARHGAP17, ATP6V1G1, BANP, BRK1, CALCOCO1, CALR, CAT, CCAR2, CDC73, CDK16, CHD7, CHP2, CNGB3, COLEC12, CSRP3, DACT1, DCSTAMP, EGLN1, EIF4E2, FASTKD3, FBXW7, FZD3, H3C12, HNF1B, IFT74, ITM2C, JAGN1, KALRN, KLK15, LGR4, LMO4, MAPK10, MED25, MICALL2, MPV17L2, NIPA2, NMI, NMUR2, NRCAM, NUP37, OGT, P2RX1, PBX1, PCK1, PDE4D, PHF23, PHIP, PIK3CB, PLA2G1B, PLA2G2A, PLAGL2, PLN, PODXL, PPP1R1B, PRDM14, PRKCG, PRKCQ, PSMB3, PTCH1, PUM1, RGN, RNASE2, RNASE6, RPS3, SERPINF2, SHTN1, SKIC2, SKP2, SLC25A39, SLC30A10, SLC39A7, SLC41A2, SMARCA1, SMOC2, SMYD3, SOCS5, SOX17, STYXL1, TBX4, TERF2, TLR2, TNFRSF1A, TOMM7, TRPV2, TUBA3C, TUSC3, UCHL3, WASL, ZNF202, ZNFX1
Column: bt-30-1-98-supple2.xlsx-GO_BP-Unnamed_1021

Genes (92): ACD, AKIRIN2, ARHGAP28, ARPC5L, ASB4, AVPR2, BCAR1, BPIFA1, CALB1, CALR, CAMK2B, CAPRIN2, CCDC91, CD79B, CHD8, CHRNA9, CLSPN, CPNE5, CRNKL1, DDX39B, FEZF2, FIGNL1, FRMD7, GAREM1, GDPD5, GEMIN2, H3C10, IQCB1, KLHL6, LGR5, LHX3, LMO3, LRRC8C, MAGED1, MAP1LC3A, MBD3, MGARP, MTA1, MYH14, NABP2, NDNF, NELFE, NLRC5, NRDC, NXN, OTUD5, P2RX4, PBX2, PDE4B, PDGFC, PDK1, PIK3CG, PINX1, PKN1, PLA2G4A, PLA2G5, PLAUR, PLP1, PLXNA4, PNPT1, PPARA, PPP1R14C, PPP2CB, PRKAR1B, PSMB4, PTEN, PTPN11, PYY, RGN, RNASE3, RNASEL, RNF186, ROCK2, RREB1, SAP130, SETD6, SKP1, SLC44A4, SLC6A20, TFAP2B, THAP11, TLR3, TMEM163, TRAF6, TREM2, TUBB2A, UFD1, USP30, VPS11, VSIR, ZNF691, ZP3
Column: bt-30-1-98-supple2.xlsx-GO_BP-Unnamed_1022

Genes (91): ACKR3, ADAMTS1, ADGRB3, APPL2, ATP13A4, BCL6, BIRC7, BRSK2, CALB2, CALCA, CAMK2D, CAND1, CAPN2, CASR, CCAR2, DDX41, ELL3, ENPP1, FAT4, FBXO31, FGF19, FXR2, GCNT4, GDF3, GOLGA8O, GPR68, GREM2, H3C2, IFT57, INTS3, ITLN1, KLHL22, LATS1, LRP8, MAP2K1, MAP6D1, MESP1, MPIG6B, MYOM1, NAA40, NECAB2, NEXN, NMUR2, NRTN, OTUB1, P2RX7, P2RY12, P3H1, PBX3, PDK2, PHF14, PIK3R1, PINK1, PLA2G5, PLAUR, PLSCR1, POFUT3, PPARD, PPP1CA, PPP3CA, PRCP, PRKAG3, PRKAR2B, PRKCQ, PTCH1, PTPRC, RNF185, RPS27L, RS1, SACK1D, SELE, SEMG1, SERPINF2, SLC4A10, SPRY4, TCAP, TFAP4, TIGD5, TLR4, TMEM108, TREM1, TRIM15, TRIM8, TRPM4, TRPM8, TSC1, TUT7, UNG, WRAP53, ZCCHC9, ZMYND10
Column: bt-30-1-98-supple2.xlsx-GO_BP-Unnamed_1023

Genes (91): ACTG1, AGTRAP, AURKAIP1, AVP, AVPR1A, BAP1, BMP4, BTK, CAB39L, CAMK2D, CAMK2G, CAPN3, CAV1, CDH26, CDK5RAP3, CELSR1, CFHR5, CNOT9, COL18A1, COX14, CYP39A1, DHFR, DNAJC30, FASTKD1, FBH1, GAL, GAL3ST1, GNL3L, GPR173, GRHL3, H4C1, HACD3, HGS, HHIP, HMBOX1, KAT6A, KDM4A, KLF11, KLHL24, LHX5, LPIN3, MAIP1, MAP2K2, MRPL48, MUL1, MYADM, NR0B2, NR1H4, NTF3, P4HB, PBXIP1, PCBD1, PEF1, PGLYRP1, PIK3R2, PIP4K2C, PLCB2, PLCL1, PLXNB1, PMAIP1, POMP, PPARG, PPP1R9A, PPP2CA, PRKCI, PRKCZ, PSMB5, PTPRF, RAB11A, RAE1, RSU1, SCN3B, SEMA4G, SEMG1, SEMG2, SKP2, SMPD3, SOCS5, ST8SIA4, SUCO, SUFU, TASP1, TFPI, TMEM109, TMEM204, TRAK2, TSC2, TUBG1, UNC5A, USP4, VASH2
Column: bt-30-1-98-supple2.xlsx-GO_BP-Unnamed_1024

Genes (89): AGGF1, ALG8, ANGPT4, AP5S1, ARHGEF5, ATP13A3, BLM, BRCC3, CALCA, CAV3, CBX8, CD63, CDT1, CNNM2, CYSLTR2, DCSTAMP, DOCK8, DYSF, E2F8, FZD1, GOLGA6C, GPRC5B, H4C4, HAT1, HMGA2, JADE1, KLK4, KMT2E, LIN28A, MAP2K3, MATN4, MCPH1, MED1, MLLT10, MLXIPL, MMRN2, MRPS23, NETO2, NEURL1, NLRP2, NTRK1, PA2G4, PCBP1, PDE4D, PDE8A, PERP, PKD2, PLCB3, PMAIP1, PML, PPP1CB, PPP2CB, PPP3CA, PRKDC, PRR5, PSMB6, PTPRS, RAP2C, RAPGEF2, RGS18, ROCK1, S100A8, SEMA4A, SEMA5A, SERPINF2, SERPING1, SGTB, SIX1, SLC22A17, SLC30A10, SMO, SOCS3, SOX18, SPTLC2, TCTA, TEAD2, TGFB2, TMEM175, TMSB10, TRMT11, TSG101, TYROBP, UPF3B, UPP1, USE1, VPS25, WDR19, ZDHHC12, ZNRF1
Column: bt-30-1-98-supple2.xlsx-GO_BP-Unnamed_1025

Genes (88): ABHD8, ACTN2, ACTR10, ADAMTS12, AIMP2, AKT1S1, ALX1, APOBEC3G, ARHGEF10L, ARHGEF2, ATAD1, ATAT1, ATP6AP1, BAX, BEND5, BLOC1S4, BMP7, BORA, CALCA, CCNL2, CD3E, CDK12, CDON, EEF1E1, EIF3L, ELOVL6, ENY2, ERBIN, FANCL, FBXL20, FZD4, GSKIP, H4C6, HVCN1, IFT20, IL20RB, IL38, INSIG2, LAMTOR1, LONRF1, LPAR5, LZTFL1, MAP2K5, MICAL2, NCKIPSD, NETO1, NKX3-2, NTRK2, OTULIN, PAEP, PDK3, PHF14, PICALM, PKP2, PLCB4, PLK1, PPP1R11, PPP3CB, PRKAA1, PRKCG, PRKDC, PSMB7, RORA, RRN3, RUNX1, S100A9, SEMG2, SFRP1, SH3GL2, SKI, SLC25A37, SNAP25, SNIP1, SOX6, SPTBN4, TET1, THBS1, TRPM7, TSPAN6, TST, UBE2B, ULK2, UNC93B1, UPF3A, USP1, VASH2, WNT4, ZMYM1
Column: bt-30-1-98-supple2.xlsx-GO_BP-Unnamed_1026

Genes (93): ADM2, AHI1, AICDA, AKIRIN2, ALG12, ATRX, BEST2, C1QA, CALCA, CAMK2G, CASQ1, CAST, CD74, CHCHD2, DCSTAMP, DGAT2, DOCK8, DOK2, DYNLT1, EPC1, ERBIN, ESPN, FASTKD5, FERMT1, FOXP3, FXYD1, GABRQ, H2BC12, H4C12, IFT140, IL33, IQGAP1, KRTAP4-8, LRRK1, MAP2K6, MAP3K13, MAP9, MARK4, MARVELD3, MRPS33, NAA25, NDNF, NIP7, NME8, NTRK3, NUP93, PDE9A, PDGFA, PLA2G1B, PLCD1, PML, PPP1CC, PRKACA, PRKCZ, PRKG1, PSMB7, PSMB8, PTCD2, PTPRN, PVR, RAB2B, RECK, RIC8B, RIOX1, RNLS, RORC, RRM2B, S100A10, SELENOP, SERPINF1, SFRP2, SHH, SKIL, SLC16A1, SLC25A28, SOD1, SSH1, STAP2, SYNJ2BP, TECR, TENM2, THY1, TMEM14B, TP63, TRIM34, UBE2Z, UBL7, UGT8, VCP, VN1R1, VSIR, WDR20, ZC3H14
Column: bt-30-1-98-supple2.xlsx-GO_BP-Unnamed_1027

Genes (91): ADGRG6, ADIPOR2, AMBRA1, APOLD1, ARHGEF2, ARHGEF5, ARTN, ATG4C, AVPR1A, BCL2L12, BCR, BMP2, BSPRY, CALM1, CAPN1, CASQ2, CCDC62, CD1A, CDK5RAP1, CLRN1, COXFA4L3, DCHS1, DHFR, DOCK5, DPEP3, DSCAML1, DUOX1, EIF4A3, ELAC2, EZR, G0S2, H4C11, IL20RA, KIF16B, KRTAP1-4, MADCAM1, MAP2K7, MAP6D1, MAPK1, MBOAT7, MED25, MMRN2, MTA2, NOD2, NPLOC4, NRP2, NTN3, NUP85, PAF1, PBRM1, PDGFA, PDGFB, PHIP, PIP4K2B, PLAC8, PLCG1, PLCL1, PPID, PPP5C, PRDX2, PRKAG3, PRKCZ, PSMB8, PSMB9, PTGES, PTPN9, RAPGEF2, S100A11, SEMA3E, SEMA5B, SFRP4, SKIC8, SLC9A1, SMURF2, SOS1, SOST, STK33, SULF2, SUV39H2, SYT17, TBL1XR1, TIAM1, TNF, TRAPPC4, TRIM56, TUBGCP6, USP45, WDR33, WFDC1, ZBED1, ZNF580
Column: bt-30-1-98-supple2.xlsx-GO_BP-Unnamed_1028

Genes (92): ABCE1, ACP5, ACVR2A, AJAP1, ALDH5A1, AMIGO1, ANLN, APPL2, ARRDC4, ATP6AP1, ATP8A2, BIN2, CABLES2, CAPN3, CASP3, CASQ2, CBFA2T2, CD1B, CEP57, CHRD, CSRP3, DDRGK1, DLG5, DUS2, EIF2AK2, ENC1, FZD3, GGNBP2, H4C3, IMPACT, IRF2BPL, KRTAP19-8, LEF1, LSG1, LTV1, MAP2K4, MAPK1, MAPK3, MED31, MEX3C, MGARP, MRPL33, NAA15, NECTIN2, NOX4, NRP1, NUDT9, PDGFRA, PDK4, PELO, PLA2G6, PLCG2, PLEKHG6, PRKAA1, PRKACA, PRKACB, PRR5L, PSMB10, PSMB9, PSMD6, PTAFR, PTGIS, PTPN11, RIC3, ROR2, RPS3, SAA1, SCX, SEMA6D, SHARPIN, SIAH1, SLC11A1, SLC26A6, SLC66A1, SOX1, SPACA1, SUV39H2, SYNPO2L, TBC1D13, TEK, TIMP1, TLR10, TLR9, TNFAIP3, TP53INP2, TSPYL5, USP47, UVRAG, VIP, ZC3H12A, ZGPAT, ZNF536
Column: bt-30-1-98-supple2.xlsx-GO_BP-Unnamed_1029

Genes (91): ADAMTSL2, ADM2, AHSP, ANKRD27, AVPR1A, BGLAP, C1QB, CALCR, CAMKMT, CAPN2, CCNP, CD1C, CD4, CROT, CSNK1G1, DCUN1D2, DDR2, DNAJC3, DYSF, E2F8, EDEM2, FA2H, FBXO11, FOSL1, GTPBP1, H4C8, HDAC4, IL23A, IRS4, JPH4, KRTAP9-1, LAPTM4B, MAGI2, MAPK11, MAPK3, MAPK7, MAPK8, MKKS, MPC1, NEURL1, NOG, NUP214, PAFAH2, PDGFB, PLCG1, PLD1, PML, PNLIPRP2, PRKAA2, PRKACB, PSMB10, PTH, PTPRA, PXK, PYCR1, RHOF, ROGDI, RPRD1B, RPS6KA1, SCIN, SESN2, SETMAR, SFRP1, SIAH2, SIX4, SKP2, SMARCC1, SMARCD3, SMC1A, SMPD3, SNX9, SOX2, SRSF6, SS18L2, SYNGAP1, SYTL1, TAS2R38, TBC1D24, TERT, TIMP2, TMEM129, TMEM161A, TNFSF12, TOMM22, TRIM46, TTBK1, VASP, VLDLR, YBX3, ZNF593, ZWILCH
Column: bt-30-1-98-supple2.xlsx-GO_BP-Unnamed_1030

Genes (92): ADAM15, AKNA, BARX1, BMP15, CALM1, CANX, CAPN3, CEP76, CFLAR, CHFR, CHST11, COPS3, CPEB4, CRTC3, CTNNBIP1, DDRGK1, DDX4, DHX35, DNAJC1, DRC2, GDPD3, H4C2, IL23A, ITCH, ITGB1BP1, KIAA0319, KIF1A, LCMT1, LIME1, LURAP1, MAFK, MAP2K6, MAPK9, MBIP, MFN2, MTRF1, NAA10, NHEJ1, NLRC4, NMI, NR2F1, NR4A2, NSMCE3, NUP214, NUP54, OAZ3, OGT, P3H2, PARP16, PF4, PICALM, PIWIL2, PLCG2, PLVAP, PLXNA4, PRKACA, PRKACG, PRNP, PRRX1, PTGDR, PTPRD, RANBP3, S100A7, SCN1B, SLC12A5, SLC12A8, SLC12A9, SLC2A4, SLC30A10, SON, SOX17, SOX3, SPINK7, SPSB4, STEAP4, STRA6, SYNPO2L, TBC1D2, TIMP3, TLR9, TNFAIP6, TRIM62, TULP3, ULK1, VCP, WFS1, ZBTB7A, ZBTB7B, ZC3H12A, ZFYVE16, ZNF639, ZNF71
Column: bt-30-1-98-supple2.xlsx-GO_BP-Unnamed_1031

Genes (89): AAAS, ARID1A, ASXL3, ATAT1, ATP2B4, ATP5MC2, ATP6V1D, AXIN2, BMP4, BOLL, CACTIN, CALCB, CAPN2, CASP8, CASR, CCK, CD1D, CD3E, CEACAM1, CEP192, CNDP2, DENND4C, DEPTOR, DHRS11, DNAJC3, DRC1, EIF5B, ERRFI1, EVL, FGF18, GLIS2, GRHL2, H2BC12L, H4C5, HDAC7, HERPUD2, KCNK16, KLHL22, LRIG2, MAFB, MAP2K5, MAP3K19, MAPK10, MYO19, NAA50, NFKBIZ, NKD2, NR2F2, NUP85, OTUD5, OVOL2, PARD3, PARP9, PCK1, PDGFRB, PEX3, PIAS1, PKIA, PLEK, PPP2R5C, PPP6C, PRLR, PSMC1, PTGER1, PTK2, PTPA, PTPRF, RASSF2, ROBO4, S100A8, SERPINE1, SERPINE2, SFRP1, SLC35F6, SLC41A3, SNX25, SOX2, SOX4, STRADA, TIMP4, TLR9, TNFRSF1B, TPCN1, TWIST1, UBE2L6, VIL1, WNT1, ZNF219, ZNF668
Column: bt-30-1-98-supple2.xlsx-GO_BP-Unnamed_1032

Genes (87): ABHD16A, ACSL5, ACTR5, ATXN3L, AZGP1, BAP1, C1QC, CAPZA1, CCL2, CD1E, CD9, CD99L2, CDK5R1, CLIC5, CRLF1, CYRIB, DCUN1D1, DDO, DNAJC3, DTNBP1, DYSF, EZR, FBXW7, FIG4, FIGN, FUZ, FXR1, GREB1L, H4C13, HAVCR2, HELZ2, IER5, KDM4D, KIDINS220, KMT2D, LIN28A, MAP2K6, MED12, MLST8, MTSS1, NEXN, NRP2, NSG2, PDGFD, PDK1, PLOD1, POU3F2, PPP1CA, PPP1R9B, PPP2R5B, PRKAA1, PRKACB, PRL, PRNP, PSMC2, PTGER2, PTPRG, PUM1, RASSF10, S100A9, SELENOK, SERPINB2, SERPING1, SERPINI1, SFRP2, SLC25A38, SLC5A5, SLC9A7, SLITRK6, SOX4, SOX9, STN1, SUMO2, SYT15, TCAP, TFE3, TMCO6, TMED9, TREM2, TRPV2, TYMS, UGGT2, WNT5A, ZC3H12A, ZFHX4, ZNF462, ZNF691
Column: bt-30-1-98-supple2.xlsx-GO_BP-Unnamed_1033

Genes (90): ACER3, ADGRB1, ADGRG1, AIDA, ANKRD53, ASB16, AXIN2, BICC1, BNIP3, BOC, C1R, CALR, CAMK1, CASTOR1, CAT, CCKAR, CCL4, CD3D, CDC42, CDC7, CNOT12, COX4I2, DBF4B, DDIT4, EHMT1, ELMO1, EPC1, ERRFI1, FBXW7, FZD4, H4C7, HSD17B8, ITCH, KCTD17, KIRREL2, KMT2C, KRTAP2-3, LGMN, LUC7L2, LURAP1, MAP2K7, MYOZ1, NGLY1, NRP1, PAK1, PDE4B, PDGFRB, PDZD7, PIH1D1, PIK3R3, PKIB, PLAC8, PLOD2, PPP1R10, PRKAA2, PRKACG, PRLR, PRNP, PRPF18, PSMC3, PTGER3, PTPRK, RAB39A, RNF10, RNF20, RPS27L, RPS6KA5, RTRAF, S100A11, SECISBP2L, SELENOT, SERPINB13, SFRP2, SH3GL3, SLC25A2, SLF1, SOX11, SOX9, SP6, STX18, TERF2IP, TESC, TFF2, TMSB4X, TREM1, UBTFL1, VIM, WNT10B, YEATS4, YOD1
Column: bt-30-1-98-supple2.xlsx-GO_BP-Unnamed_1034

Genes (89): AGAP9, ANP32A, AP1AR, ARHGEF7, ARK2C, ARRDC1, BAIAP2L2, CASP1, CCDC88A, CCL5, CDC45, CDK5RAP3, CELF6, CMPK1, CRACR2A, CRTAM, DENR, DGCR2, EIF2AK2, EIF4A3, EOMES, FXYD1, GAB2, H4C14, HAUS2, HMGA2, KLF4, LEPROT, LPCAT1, MAFB, MAP3K13, MBD5, MFHAS1, MICALL1, MIOS, NFKBID, NIBAN2, NLGN4X, NMD3, OTUD6B, PAK2, PDE4D, PDK2, PHIP, PIAS1, PIK3R1, PLA2G6, PLA2G7, PLEKHN1, PLP1, POLB, POU3F3, PRKAR1A, PROC, PROM1, PROX1, PTGER4, PTPRM, RAD21L1, RAF1, RELN, RSAD2, S100A12, SGIP1, SHH, SKOR2, SLC17A7, SLC4A11, SLC9D1, SNX1, SOX15, SRRT, SYBU, SYNJ2BP, TBC1D19, TFPI, TLE6, TNF, TP53BP1, TREM2, TRIM5, TRPM3, UPK1B, WAC, WAS, WDR82, WNT10A, XBP1, ZC3H12A
Column: bt-30-1-98-supple2.xlsx-GO_BP-Unnamed_1035

Genes (88): ACTA2, ADAM12, ADIPOR2, AGPS, ALDH1A2, ALX1, ARHGAP9, AVPR1B, BMP5, C1S, C2CD5, CALCR, CALM1, CASP8, CAV3, CCL11, CD3E, CDCA8, CELF5, CHMP3, CTSA, EPB41L4B, FSCB, FXYD3, FZD1, FZD9, GAL, GALR3, H2AB3, HECW2, IL36G, MAP4K2, MCUB, MINDY1, MOB1B, MRAP, MTMR2, NAA15, OGDH, ORAI1, PAK3, PDE6A, PDGFD, PDK3, PIF1, PIN1, PLA2G6, PLTP, PLVAP, PRKACA, PRKAG1, PRKAR1B, PRNP, PROS1, PRPF18, PRR16, PSAP, PSMC4, PTGFR, PTPRO, RASAL3, RCC1L, RGS8, S100A13, SCX, SHOX2, SKIC8, SLIT2, SPAST, SPCS2, STRADB, STYK1, STYXL1, SYT3, TERF2IP, TGFB1, THOC1, TNNC1, TOLLIP, UBE2Q2, UMOD, UPB1, USP47, WIPF1, XDH, ZFAND6, ZNF552, ZNF804A
Column: bt-30-1-98-supple2.xlsx-GO_BP-Unnamed_1036

Genes (88): AP3B1, APLN, ARHGEF4, ASB4, ATR, AVPR2, BCO1, BNIP3L, BTNL2, C2, CALM2, CASP2, CAV1, CCL19, CD3G, CDK5RAP1, CERS4, CPNE1, CTC1, CYBRD1, DCLK1, DENND4C, DLL4, DNAJC10, DPF3, FZD6, GHRL, GRWD1, H3C1, HAVCR2, IFT74, KMO, LLPH, LRIG2, LRRC8E, MAGT1, MAPKAPK2, METTL3, MLXIPL, MRPL19, MYOCD, NAA40, NGRN, NLGN3, OLR1, OXR1, PARL, PCID2, PITX3, PLN, PPP3CA, PRAM1, PRKAR1A, PRKAR2A, PROS1, PRSS2, PSEN1, PSMC5, PTGIR, PTK6, PTPRS, RAD9A, RAN, RGS18, RHCG, RNF216, ROPN1, RUVBL1, S100P, SIX3, SLC35A5, SLC6A4, SLC7A3, SMURF2, SOX17, SPOCK1, SPTBN1, SRCIN1, STYXL1, TENM2, TET1, TGFB2, THAP1, TNNI3, UPK2, USP44, WEE1, XPNPEP1
Column: bt-30-1-98-supple2.xlsx-GO_BP-Unnamed_1037

Genes (89): ABHD6, AHI1, ARAP3, ARHGAP18, ARHGEF3, ATP5F1A, ATP5MC3, BRCA1, BTBD18, C3, CASP3, CAV1, CCKBR, CCL21, CFC1B, CHRNA10, CREB3L2, CRTAM, CSRNP2, CTIF, DDHD1, DTNBP1, ENPP2, ETAA1, EXOSC4, FHOD3, FZD7, GATAD2B, GPHRB, H3C4, IFT57, IL33R, ITGB1BP1, KHSRP, L3MBTL2, LGI1, LGMN, MAGI2, MBTPS2, METTL3, MIB1, MIEN1, MYO19, NLRC5, OR2S2, PARP10, PCNA, PDK4, PHOX2B, PKP2, PLTP, POU4F1, PPP1R1B, PPP2CA, PRKACB, PRKAG3, PRKAR1B, PRKAR2B, PRSS3, PSMG1, PTPRZ1, RAD51, RARA, RFK, RMI1, RNF130, RNF34, SAA1, SEH1L, SKI, SKIC8, SLC35B4, SLC52A1, SOCS6, SORL1, SPP1, SRCIN1, SRD5A3, SSH1, TGFB3, THOC5, TNNT2, TPPP3, UPK3A, VPS50, WNT11, XPO1, ZDHHC13, ZNF613
Column: bt-30-1-98-supple2.xlsx-GO_BP-Unnamed_1038

Genes (87): AVP, BARHL1, BCAS3, BMP6, BRCA2, CALM2, CALM3, CAV2, CAV3, CCL25, COA8, DDIT4, DDX21, EIF3A, ELL, ENPP1, FBH1, FERMT1, FUZ, FZD8, GAL3ST4, GALNT7, GMCL1, GPR37L1, GPRASP3, H3C3, HHATL, INSIG2, ITSN1, LARP6, LGMN, LIMA1, MAD1L1, MBD5, MIOS, MSTO1, NANOG, NECTIN1, NEURL3, NHERF1, NUP214, OPHN1, P2RY12, PDPK1, PLA2G2A, PMAIP1, PPARD, PRKACG, PRKAR2A, PRKCG, PRKN, PROS1, PRTN3, PSMC6, PTH, PTK7, PTTG1IP, RAD52, RARB, RBM10, RBM8A, RELN, RHNO1, RHOF, SATB1, SCUBE1, SKIL, SLC10A7, SLC38A4, SLC8B1, SOX9, SPHK1, SPTA1, STX7, TGFBR1, TNNT3, TOLLIP, TRAF2, UBASH3B, UBR5, USH2A, USO1, USP15, VAPA, VPS25, WASF1, XPO1
Column: bt-30-1-98-supple2.xlsx-GO_BP-Unnamed_1039

Genes (88): ADA2, ADIPOQ, AHRR, AKR1C3, ARHGAP24, ATP6AP1, AVP, AZU1, BMP2, CBFA2T3, CD247, CDHR1, CELF4, CHCHD2, CLRN1, COPS2, CRLF3, CUBN, DDIT4, DISP3, EIF3B, ENPP2, FHOD3, FOXL2, GMCL2, GPR157, GPR55, GPRC5B, H3C6, H4C9, HACD3, HMGA2, HTRA1, INAVA, KAT6A, KIF16B, KMT2D, L3MBTL2, MASTL, MED25, METTL3, MVP, NECTIN2, NIBAN2, NR1H4, OPRK1, PARP14, PAWR, PDGFD, PLAG1, PMM1, POR, PPARG, PPP1R10, PRKAR1A, PRKCB, PSMD1, PTHLH, RAF1, RARG, RASAL1, RFWD3, SELENOS, SERPINB3, SETDB2, SGPL1, SHC1, SIRPG, SLA2, SLC41A2, SLC43A1, SLC8A1, SPTAN1, SRCIN1, SSNA1, SSTR5, TBC1D2, TBL1XR1, TGFBR2, TP53, TRAF3, TRAPPC2L, TRIM25, VPS13C, WASL, XCL1, XRCC2, ZBED3
Column: bt-30-1-98-supple2.xlsx-GO_BP-Unnamed_1040

Genes (87): ACTN4, AKT1S1, ALG9, ANO1, ATP13A4, AXIN2, BBS1, BCL11A, BMP1, BRDT, CAB39, CALM1, CAMK2N1, CD4, CEACAM1, CEP55, CPEB4, CX3CL1, DLG5, DPF1, EIF3C, EPC1, FGF19, FGF23, H3C11, HASPIN, IGSF9, ING4, KCNAB2, KDM6A, KRIT1, LAMTOR3, LGMN, MAD1L1, MMP26, MTA3, NCK2, NDRG4, NECAB2, NLE1, NUMB, OR1D2, OTOR, PAX2, PDE2A, PDPK1, PIDD1, PLAA, PLEKHG5, PLGRKT, PML, PMM2, POLR3K, PPARA, PPBP, PRKAA1, PRKAR1B, PRKAR2B, PRKCD, PSAP, PSMD2, RAG1, RB1, RC3H2, RNASET2, RNF103, RP9, S1PR2, SBK2, SH3BP5L, SHQ1, SLC8A3, SOX7, SPTB, SSB, STAM, SYTL2, THBD, TMEM14C, TPM1, TRAF6, TRIP12, UBASH3B, WIPF3, WNT3A, WWC2, XRCC3
Column: bt-30-1-98-supple2.xlsx-GO_BP-Unnamed_1041

Genes (88): ACVR2B, ACVRL1, ADAM12, AJUBA, ARID4A, ATP7A, ATR, BBS2, BCAN, C3AR1, CALR, CARD11, CASP3, CBL, CCDC71, CCDC8, CCL2, CCL28, CCNB1, CD8A, CENPQ, CNTLN, CSRP3, DIABLO, DYNLL1, EIF3D, FAIM, FGD3, FMNL1, GATB, GHRL, GNL3L, GORASP1, H3C1, H3C8, HDAC10, HKDC1, LEF1, LRRC7, NAA40, NCOA3, NDFIP1, NECAB2, NLK, NMUR2, NR1H4, NR4A3, OTX2, PAX3, PINK1, PRKAR2A, PRKCA, PRKCE, PSAP, PSEN1, PSENEN, PTH1R, RANBP2, RECK, ROPN1, RPL23, RPL5, SERPINF2, SETD7, SHANK3, SLC17A6, SLC9A1, SLX4, SMPD3, SOCS1, SPTBN1, STRADA, STRADB, SYCE3, SYT3, TET1, THBS1, TPM2, UGT1A1, UPB1, USP7, VASP, VPS54, WNT16, XKR8, ZDHHC7, ZFP36L1, ZNF608
Column: bt-30-1-98-supple2.xlsx-GO_BP-Unnamed_1042

Genes (87): AAAS, ACP5, ATRX, BMP7, BRIP1, C3, C4A, CALM3, CCL3, CD19, CD244, CDC23, CDC42, CDCA7L, CEP70, CFAP410, CSRP3, CST7, CUBN, CUL1, CYP26B1, DCSTAMP, DDX41, DNAJC30, DOC2B, DYNLL1, EIF3F, FOSL1, FXYD7, GPRC5B, GPRC5D, H3C12, H3C4, HIVEP3, IL21, INAVA, JAM3, KDM3A, LXN, MASP1, MEIG1, MSRB1, NCK2, NOG, NRIP1, NTN1, P2RX4, PANX2, PAX4, PBK, PFAS, PIP4K2C, PLOD3, PLXNA1, POU4F1, PPARD, PPP2R1A, PRKAA2, PRKCD, PSEN1, PSMD3, PTH2R, RAB7A, RHOU, RPL7, RPS6KA5, SDC4, SEMA6A, SIX1, SLAMF1, SLC22A16, SLC6A15, SMAP2, SPTBN2, SS18L2, STX16, TBC1D8B, THBS2, TIMELESS, TSSK6, UBE4A, VCL, WDR35, ZDHHC13, ZFP36L2, ZNF703, ZRANB1
Column: bt-30-1-98-supple2.xlsx-GO_BP-Unnamed_1043

Genes (90): ACKR4, ADGRB1, ALKBH5, ANGPTL6, ANO10, APOL1, ARB2A, ASAH2, ATP5ME, AURKA, BBS4, BCL10, BMP4, BMP8B, C4B, CAB39, CABP4, CAMK1, CCL5, CFAP46, COL18A1, CUL4B, CXCL12, EIF3G, EIF5A2, ELMOD1, EOMES, EPHX3, ERAP1, FBXO44, FERMT1, FGFBP1, FOSL1, FXYD6, H3C10, H3C3, HOMEZ, HORMAD1, HSP90B1, HSPA13, IL26, IRS2, KDM5A, KLK7, LHX4, LUC7L3, MFHAS1, NCOA4, NDFIP2, P2RY1, PAX7, PCYOX1L, PLXNA2, PNPT1, POU4F2, PPARG, PPP2R1B, PRKAR2B, PRKCQ, PSMD4, RAP2A, RC3H2, RIF1, RND2, RPL7A, RPS6KA5, SELENOS, SKIC8, SKIL, SRC, STX11, SUCNR1, TAOK2, TBC1D15, TBC1D22B, TEKT3, TET1, TMEM175, TP53INP1, TSPO, TTBK1, TWF1, VDAC1, WNT4, YEATS4, YTHDF2, ZFP91, ZGPAT, ZNF135, ZNF639
Column: bt-30-1-98-supple2.xlsx-GO_BP-Unnamed_1044

Genes (88): AAAS, ALG13, ANGPTL8, ANO2, ATAD3A, ATP5PF, AURKA, B2M, BECN1, BHLHE40, BMP2, BRIP1, C4BPA, CAV1, CCL19, CCNJ, CD8B, COL18A1, CTSF, DDA1, EIF3H, ELMO2, EPC1, FNIP2, FOXH1, FXYD5, FZD8, GHRL, GLRX2, GPR158, H3C2, H3C6, HAO1, HMGA2, HTRA1, HVCN1, IFNK, KL, LIMD1, LMF1, LRRC8D, MAP4K4, MBD5, MED1, MIXL1, NDEL1, NDFIP2, NECAB2, NFKBID, NUMBL, P2RY6, PBRM1, PDGFRA, PNPLA3, PPIA, PPP1R9A, PREX1, PRKAA1, PRKCE, PRKCI, PSEN1, PSMD5, RAB3A, RAB6C, RB1, RBL1, RPL11, RSF1, S1PR5, SEBOX, SERPINF1, SLC17A7, SLC34A1, SPDL1, SPINK7, SPIRE2, SRF, STK11, STX10, SYBU, TADA2B, THBS4, TNKS2, TRAF2, VDR, WNK2, ZNF207, ZNF219
Column: bt-30-1-98-supple2.xlsx-GO_BP-Unnamed_1045

Genes (88): ACE2, ADIPOQ, AMBRA1, APPL2, AURKC, BCL2L12, BICDL1, BMI1, BMPR1A, BRAF, BTRC, C4A, CAMK2B, CASP3, CASQ1, CAV1, CAV3, CBLB, CCL21, CDK2AP1, CHRNA10, CSRP3, CUL4A, CYP26B1, DEFB104B, DLL4, DOK5, DPF3, EIF3I, FIS1, FXYD4, GID4, H3C11, HINT2, HMGA2, HORMAD1, ISLR2, KALRN, KCTD16, MAPK3, MAPKAPK2, MZB1, NDRG4, OBSCN, OTUD4, PAF1, PDE6B, PECAM1, PEX14, PGM3, PLAA, PLBD1, PLXNB1, POMC, PPARD, PPM1A, PRKCA, PRKCQ, PRR5, PSMA1, PSMD5, PSMD7, PTPA, RAB20, RAB5A, RASSF7, RETN, RIPK1, ROCK2, RPL26, SEMA7A, SLC6A1, STX5, SYT17, TCIM, THRB, TMEM38B, TNN, TRIAP1, TRPM2, TRPM4, TSHZ3, TSPY2, UXT, VEGFA, ZKSCAN3, ZNF350, ZYX
Column: bt-30-1-98-supple2.xlsx-GO_BP-Unnamed_1046

Genes (88): ACTN4, ACTR8, ADAM15, ADAMTS12, ARL6, ARMC1, ASAP3, ATP6V1H, ATP8A2, BANP, BMPR1B, C4B, CALM2, CALR, CASTOR1, CAV3, CCDC3, CD27, CDK12, COXFA4L3, CUL3, CXCL6, DDHD1, DHX33, DNALI1, EIF3J, ESX1, H3C8, HAVCR2, IER5, LMO3, LPCAT1, MYO1G, NDE1, NDFIP2, NSFL1C, NYAP2, ONECUT2, P2RY12, PAFAH1B1, PAM16, PARP14, PDCL3, PDLIM7, PFKL, PHLDB2, PIGA, PINK1, PLXNB3, PON1, PPBP, PPEF2, PPP1R9B, PPP2R2A, PPP2R2D, PRKAB2, PRKCB, PSEN1, PSMA2, PSMD8, RAB13, RAB4B, RBL1, REL, RPGRIP1, RPL27, SLC25A12, SORCS2, SPATA31C2, SRSF9, SRY, STEAP3, STYX, SVIL, TCL1A, THY1, TIFA, TMEM127, TNFSF13, TRMT112, TRPC7, TSC1, USP44, VEGFC, WNT3A, ZBTB2, ZMIZ2, ZRANB3
Column: bt-30-1-98-supple2.xlsx-GO_BP-Unnamed_1047

Genes (88): ACVRL1, ADAM9, AOC3, ARL8B, ARRDC3, ATP6AP1, AVPR1A, AXL, BCAS3, BMP4, BNC1, BPIFB1, BRSK2, C4BPB, CAMK4, CASP9, CASQ2, CLIC6, DCTPP1, DHDDS, DOCK10, FBXW7, FGF23, GOPC, GPR68, H3C12, HYAL2, IKBKG, INPP5K, KCNK5, KLF13, KLF4, KLHL1, MAPK9, MED21, MOB2, NPDC1, NPHS2, NPRL3, OGT, PABPC4, PAK5, PAK6, PARP14, PARP9, PCGF6, PFKM, PHF12, PIGC, PINX1, PKN1, PLA2G3, PLOD3, PON2, PPEF2, PPP1R3G, PRKCZ, PSMA5, PSMD9, RAB8B, RAC1, RELA, RPL35A, RRN3, SCAND1, SCARB1, SELE, SESN2, SETD7, SIRT7, SKOR2, SLAMF8, SLIT3, STAT3, SUPV3L1, SYCP1, THAP7, TIA1, TRPV4, TSC1, TTBK1, TXNDC12, USP44, VAMP4, VANGL1, VIL1, XAF1, XCL1
Column: bt-30-1-98-supple2.xlsx-GO_BP-Unnamed_1048

Genes (87): ABCB11, ACVR1, ADAMTS1, ALMS1, APOLD1, ATRIP, AURKA, BCL2, BMP5, BMPR2, BTC, CAMK2A, CAPN2, CASP4, CD14, CX3CL1, DBNDD2, DUSP22, ELP6, EZR, FABP9, GFUS, H3C10, INPP5K, JPH4, KCMF1, KMT2D, LIMS2, LNPK, MAP2K5, MBTPS1, MED27, MINK1, MUC13, NDFIP1, NREP, OTUD4, PARP10, PCGF6, PDGFB, PDK2, PFN1, PIGF, PLPPR3, PMP22, PON3, PPARD, PPP2R2B, PPP3CC, PREX1, PRKAA1, PRKACA, PRKCD, PRKDC, PSMA3, RAC2, RASAL3, RECK, RELB, RHBG, RIPK2, RPS2, RPS27L, SELL, SH3RF1, SLC38A7, SLITRK2, SLURP1, SMURF1, SOCS1, SQSTM1, SRSF9, STK26, SYAP1, SYMPK, TAF1, TESC, TFAP2D, TIE1, TLR7, TLR9, TMUB2, TRIM44, TRIM5, TSC2, UNC5A, ZBTB4
Column: bt-30-1-98-supple2.xlsx-GO_BP-Unnamed_1049

Genes (87): ABRAXAS1, ACER3, ACTN2, ADGRB2, AMBRA1, ANKHD1, APIP, ARHGEF38, AUP1, B2M, BAG4, BEND3, C5, CAMK2D, CAPZB, CASQ1, CCDC88A, CD19, CD80, CDC16, CDKL5, CEMIP, CEP78, CHAC1, CLPB, DNAJC3, DPF2, DUOX2, ELOVL7, FAM20A, GDF5, H3C2, HMGA2, HYAL3, IFT88, IL23A, IRS2, LANCL2, MAP3K20, MED1, MED7, MGARP, MIXL1, MKKS, MYOM1, NPLOC4, OTULIN, PDK3, PENK, PFN2, PIGH, POR, PPP1R15B, PRKCE, PRKD1, PRRX1, PSMA4, PSMB1, PSMC1, PSMD10, PSMD7, PTN, RAB11A, RAC3, RCBTB1, RELA, SDC4, SELP, SEMA4C, SEMA5A, SHH, SIPA1, SLC12A8, SLC6A3, SLC6A4, SNAI2, SPX, STEAP3, TACC1, TAF9, TIMP1, TLR8, TNKS, TRIP11, TUBA1A, VIM, ZCCHC3
Column: bt-30-1-98-supple2.xlsx-GO_BP-Unnamed_1050

Genes (88): ABRAXAS1, ACKR3, ADAM17, ADGRB3, ALX1, AP3B1, APOLD1, ARID1A, ARMCX3, ASH1L, ATG5, ATP13A1, AUNIP, AXIN1, B4GALT6, BMP2, BMP7, C1QBP, CALM3, CALR, CASR, CC2D1A, CD22, CELF4, CHD8, DERL1, DOK2, EIF2A, FANCI, FZD1, GJC2, GNPAT, H4C1, KAT8, LAMTOR1, MAP4K4, MAPK1, MASTL, NAPG, NDUFA13, NMUR2, NOX4, NRG2, PANK2, PDK4, PEX26, PIK3C3, PLA2G10, PLAC8, POU1F1, PPP3R1, PRKAR1A, PRNP, PSMA1, PSRC1, PTAFR, PXK, RALA, RELB, REST, RGPD8, ROPN1, RPS6, SDCBP, SEH1L, SELENOS, SELPLG, SEMA5A, SERPINA1, SERPINA6, SIX4, SLC47A1, SLC4A4, SMARCA4, SNAP23, SPATA31A1, SRGAP2C, STK11, TBC1D22B, TBL1X, TLR9, TRIM24, TTR, ULK4, WNT1, ZPR1, ZRANB1, ZSWIM5
Column: bt-30-1-98-supple2.xlsx-GO_BP-Unnamed_1051

Genes (85): AACS, ALDH5A1, ARTN, AXIN2, B4GALT5, BCL2L1, BMP6, C21orf91, C5AR1, CALR, CAMK2B, CAMSAP3, CASP8, CCAR1, CCDC40, CCNB1, CHD6, CLEC6A, CXCL14, DEPDC1, DPF1, DYSF, ELOC, ENPP1, ENY2, EPS8L1, FCN3, FZD4, GAL, H4C4, HAND2, IL18RAP, IMPACT, IRS2, IWS1, KAT8, KCNK10, MAPK3, MAPKAP1, MCOLN3, MED20, NAPA, NBAS, NKX2-1, NPRL3, OGT, PBK, PERP, PF4, PFN2, PGAP1, PIH1D1, PIK3C2A, PINK1, PLA2G4A, PODXL2, PPP2R2C, PRDM1, PRKCI, PROC, PROK1, PSMA2, PSMA5, PSMC2, PSMD11, PSMD8, PTPN6, RAP1A, RET, RIPK1, RNF125, SH2D2A, SLC9A7, SLF1, SLIT3, SMURF2, STRN, TAF1, TAS2R38, TNRC6C, TRIM44, UBASH3B, UGT2B28, WAC, WNT2
Column: bt-30-1-98-supple2.xlsx-GO_BP-Unnamed_1052

Genes (88): ACD, ALS2, ANXA8L1, ARID5B, AXIN2, BCAR1, CBL, CCDC136, CD28, CDH23, CDK14, CDK5R1, COX4I2, CXCL16, DEFA1B, DPF3, ENC1, ERRFI1, FAM3A, FEZF2, FMNL3, FSD1, FZD1, FZD6, GDPD3, GPR65, GPR68, H4C6, HDAC3, HERC2, HMGCLL1, IFNK, IFT122, LAX1, LMO3, LRTM2, MEGF11, MIER1, NCOA3, NLRC5, NLRP2, NR4A3, PDPK1, PFN1, PIDD1, PKD1, PLA2G5, PPM1B, PPP1R11, PPP3CA, PRKD1, PRR16, PSMA6, PSMB7, PSMC3, PSMD12, PSMD9, PSMF1, PTEN, PTPA, RAP1GAP, RFC1, RGS9, RND2, RNF111, RNF20, ROCK2, SCIN, SCYL2, SERPINE1, SETD3, SH3GLB1, SLC25A33, SMARCC1, SNAI2, SOCS2, STARD13, STX17, STX3, SULF2, TAF2, TAF9B, TAOK2, TLE3, TREM2, TSC22D4, WNT3, ZNF335
Column: bt-30-1-98-supple2.xlsx-GO_BP-Unnamed_1053

Genes (88): ACTN2, AGAP5, APH1A, ASNSD1, ATP5PF, BAG6, BAIAP2L1, BCL6, BTRC, BUB1B, C6, CAMK2D, CAPN3, CASQ2, CBLB, CD40, CDK5R1, CFLAR, CHD6, CPXM1, CRACR2A, CREB3L1, CST7, DDRGK1, DYRK3, ELP3, EOMES, FZD4, FZD7, GOLPH3, GPRC5B, GPRC5C, GRAP2, H4C12, HAUS3, JPH3, KLF13, LATS1, MAPK8IP1, MREG, NGRN, NIT2, NLGN3, NLRC5, NPEPPS, ODAM, PAK1, PANK1, PGF, PID1, PKD2, PPP1R14D, PPT1, PRKACA, PRKCA, PRKCQ, PSMA7, PSMC4, PSMD13, PTGES2, PTPN2, RAC2, RAP2A, RFX2, RTN4R, SELL, SEMA4C, SEMA7A, SIAH1, SLAMF8, SLC39A9, SLC44A2, SLC8A1, SLF1, SLIT2, SMARCA4, STEAP3, STMN4, STXBP1, SYNJ1, TAF10, TLL2, TREM2, TRIM11, TRPM4, TSLP, WNT5A, ZSWIM6
Column: bt-30-1-98-supple2.xlsx-GO_BP-Unnamed_1054

Genes (87): ANKRD27, ATAD1, ATG16L1, ATP5F1B, BAD, BAG5, BCOR, BMP7, BSG, CAMK2G, CAV1, CC2D1A, CD36, CDT1, CLSTN2, COL23A1, CUL3, CWH43, EDA2R, FBXL15, FMNL3, FZD1, FZD7, GALR2, GJD2, GPR173, H4C11, HEATR3, HYAL2, IL26, ING5, JAGN1, KAT2B, KIF20B, LHX2, LRRC4C, MAPK7, MBD2, MBTPS2, MUC16, NAA10, OR2A4, ORAI1, PGF, PHACTR4, PHB1, PKIA, PKM, PLOD1, POMC, PRKACB, PRKCZ, PROS1, PSMA3, PSMB1, PSMC2, RAB11FIP4, RASGRF1, RASGRF2, RASIP1, RASL11B, RBM15, RFX3, RTRAF, SELENOT, SELP, SETD3, SFMBT2, SFXN3, SLC22A15, TBCCD1, TBCE, TGFB1, TLR2, TMEM63C, TNFSF4, TSC22D4, TWSG1, TXK, UGT1A10, UNK, USP13, UTP11, WNK1, WNT6, YY1AP1, ZPR1
Column: bt-30-1-98-supple2.xlsx-GO_BP-Unnamed_1055

Genes (86): BAG2, BMP4, BMPR1A, CAV1, CCR2, CDK5R1, CDK5RAP1, CFC1, CPNE6, CRLF3, CUL1, DLK2, DNAAF2, DOT1L, FOXJ2, FZD4, FZD8, GINS4, H4C3, HOPX, HRH4, IER3IP1, JPH2, LGMN, LIME1, LPXN, MAGED1, MCM3AP, MED10, MED25, METTL14, MOGAT2, MVB12B, NCAPG2, NETO1, NOL8, PAK2, PER2, PHKA1, PLAGL2, PLOD2, PLXNA4, PPM1F, PPP2R5B, PRKACG, PRKDC, PSMA4, PSMC3, PSMC5, PSME1, PTGS2, RB1, RBM22, RBM27, RFX4, RGPD6, RNASEL, RNF128, SELPLG, SEMA4C, SERPINE2, SERPINH1, SHCBP1L, SHTN1, SLC25A28, SLC26A4, SLC7A3, SMOC2, SPAG16, SPATA20, STRADB, SUSD4, TCIM, TGFB1I1, TIGD5, TLR3, TMEM108, TMEM63B, TNFSF11, TRRAP, UGT1A8, VAMP7, WASF1, WNT4, WNT7A, ZNRF3
Column: bt-30-1-98-supple2.xlsx-GO_BP-Unnamed_1056

Genes (87): ACP4, ACTL6B, AJUBA, AKIRIN2, ALDH1A2, ANGPTL4, AP1S2, APOBEC3G, APPL2, AXIN1, BABAM2, BMPR1B, BRMS1L, BRSK1, CAMK2D, CAPN3, CBFA2T2, CCDC40, CCDC88A, CCNF, CD80, CHD9, CHMP6, CORO7, CPNE5, CUZD1, DAZ3, ERBIN, FZD7, GDF15, GHRL, H3C7, H4C8, IL38, INKA2, KBTBD8, KDM4D, KHSRP, LAX1, MAPK13, NEXN, NLGN3, NTN4, NUDT15, NUP54, PARVG, PHKA2, PIDD1, PLSCR1, PON1, PPM1A, PRKCH, PRSS1, PSMA5, PSMB2, PSMD10, PSME2, RAPGEF2, RASL11B, RASSF5, RFX5, RGPD2, RUNX1, RXFP1, SAMSN1, SEH1L, SERPINB7, SERPINI1, SLC12A5, SLC30A10, SLC5A6, SNCA, SYN1, SYT3, TIMP1, TLR4, TMEM161A, TNFRSF4, TRIB3, UBASH3B, UGT1A7, VPS35L, WNT7B, WWOX, YTHDC2, ZBED3, ZNF239
Column: bt-30-1-98-supple2.xlsx-GO_BP-Unnamed_1057

Genes (87): ADGRB3, AP1G2, ARID4B, ARPC5L, BAG4, BLM, BMPR2, BOC, C7, CACNA1I, CACNG7, CAV3, CD74, CD86, CDC7, CEP97, CUL4B, DAZ2, DDX41, DPF1, DYDC2, EAPP, ENC1, FBXW7, FZD8, GJC2, H2BC11, H4C2, HECTD3, HGS, ING4, IPO9, KCNAB2, LANCL2, LGR6, MAPK1, MIEF1, MKKS, NCF1, NHERF1, NSD3, OPA3, PAK3, PARL, PARP9, PDGFC, PHKB, PICALM, PIK3C2A, PKIB, PLEK, PMM1, PPM1A, PPP1CA, PRKAA1, PRSS2, PSMA6, PSMB3, RBAK, RECK, RFXAP, RINT1, RNF14, RTEL1, SERPING1, SHROOM4, SKAP1, SKIL, SLC17A7, SMARCA5, SMPD1, SOD1, SPHK1, SSH1, SYT1, TBC1D3, TCF7L2, TEAD2, TIMP2, TRIM68, UBE3B, UGT1A6, URI1, UTF1, VANGL2, VPS37C, WNT10B
Column: bt-30-1-98-supple2.xlsx-GO_BP-Unnamed_1058

Genes (87): ABCE1, ACOX2, ACSF2, AMBRA1, AP1M1, APPL2, ARHGAP24, ATG16L1, BRSK2, BUB1, CACNA1H, CCDC88A, CDK12, CRLF2, CUL4A, DDX18, DMAP1, DOHH, GBA2, GCM1, GDF3, GDF5, GID8, H1-10, HES4, INHBE, KRT20, LEF1, LRRC4, MAPK3, MCPH1, MEIS3, MYADM, MYPN, NCR2, NDC1, NEIL1, NLGN4X, NOS1AP, NPS, NR2E1, NRXN3, PARP9, PAX6, PCGF5, PHKG1, PIM1, PKDCC, PLN, PLPP3, PMM2, PPP3CA, PRDM12, PRKCI, PRL, PRSS3, PSMA7, PSMC6, PSMD1, PSMD11, PTEN, RAB1B, RASAL1, RGPD3, RIT2, RNF125, RNF7, RUNX3, SEMA4C, SEMA5B, SERPINF1, SHANK3, SLC26A6, SNAI1, SNAI2, SOS1, SUCO, SYT4, TBC1D3H, TIMP3, TNFSF14, TRIM63, TRPV6, TYROBP, UGT1A5, WNT11, ZNF93
Column: bt-30-1-98-supple2.xlsx-GO_BP-Unnamed_1059

Genes (86): ACOX3, ACP3, ADAM15, APOM, ASIC4, ATG10, ATP7A, C8A, CACNA1G, CAPN2, CAPRIN2, CASP3, CASS4, CBFB, CCAR2, CCNA2, CD40, COL23A1, CUL3, DDX47, DUS2, DYNLT1, EAF2, EGLN1, EIF4EBP3, ELOF1, F11R, HERC2, HES7, INPP5K, JPH3, KIF18A, MAP7D3, MAPK11, MASP1, MIS18BP1, MYOM2, NCK2, NCR1, NLGN2, NRIP1, NUP155, OPN1LW, PARP9, PHKG2, PIGZ, PIK3R1, PLAA, PLEKHA1, PMAIP1, PPM1B, PRKAA2, PRKAG1, PRLR, PROK1, PSMB1, PSMB4, PSMD12, PSMD2, RLF, RNF8, RORA, SASH3, SEMA3E, SEMA4G, SESN2, SHANK3, SLC22A16, SLC2A1, SNCA, SOX5, SUMO1, SYNJ2BP, TAL1, TBL1XR1, TIMP4, TMBIM1, TOMM7, TRIM62, TSPAN8, TXNDC17, VSIR, WASL, WIPI1, WNT2B, YTHDF2
Column: bt-30-1-98-supple2.xlsx-GO_BP-Unnamed_1060

Paper: PMC8724844 (part 127 of 138)
